Paper: PMC12391440
Source: Rummagene, which extracts columns of genes from supplementary tables. Genes are given as human symbols even where the study used another organism, and not in the table's order.

Column: mmc2.xlsx-Table_S2-Unnamed_1
Genes (983): PGA5, PDE4D, FUCA2, PYGB, TPSD1, MAPK15, GSTM1, PARP1, P4HB, DRD2, DPP4, CD36, G6PC1, CCNE1, ITGB1, SLC7A5, BDH2, PTPRC, GABBR2, FOXP3, LRP11, IL11, KCNC3, ATP10D, CYP2D6, GOT1L1, ABCB1, OPRD1, GZMA, UBC, CP, IDE, CD33, CLU, HCCS, RIPK1, SLC22A1, GPR68, BCO2, PRKAA2, INSL3, NLRP3, GAPDH, TIMP1, NOS1, ECE2, NR5A1, MANBA, MYO9A, CDK2, PRKN, GLUD1, MAPK8, MDH1, HSPD1, TGFB1I1, GALC, NANOG, MAOA, MME, LATS1, TXNRD1, IRS2, CDH5, DRC9, SMAD4, CNR2, SIX2, TRAF1, RACK1, PIK3CA, CRYZL1, CCL11, HADHB, GBA1, COLEC12, KCNK3, GUSB, TOP1, MLANA, CASP3, CDK6, ESR1, ALDH1A1, NR3C1, PLEKHA1, NFE2L2, CCL5, IL6, NR1I2, BACE1, CYP2B6, EPO, PHB1, BCL2L2, CFLAR, SEMG1, ALKBH6, PNP, ALOX5AP, CXCR4, IL4I1, CACNA1I, CXCL2, MGAM, ATP12A, CDK1, CTSB, PRB1, KNG1, SIRT5, KLK3, IL18, HSP90AA1, SDC1, HMGB1, RNASE9, TK1, AP4M1, LPIN3, TFF2, DKK1, UMOD, FAT4, MAPK14, CDKN1A, PTP4A2, FAS, SI, SP3, CHDH, ACE2, HDC, LPL, MOCOS, KLHL27, ISYNA1, SFTPC, LGALS1, ZEB1, TP53, TLR9, VCL, SOD3, SCP2, MYCL, CD4, PMP2, LMNB1, PPP1R12A, SRC, IFT172, HMGA2, ALDH3A2, NCOA2, BCAR3, CDKL2, CERS4, SLCO2B1, TXNL4A, CDK4, PGM2, LPAR2, HMGCS1, UHMK1, CYP2C8, APRT, LACTBL1, TF, PDE2A, CHI3L1, APP, EDN1, SLC27A2, VCAM1, UGT2B7, CTNNB1, MAN1C1, TIMP4, ELOVL7, GBA2, CHGA, CMPK1, CXCL8, SLC26A6, RGL3, LRP1, GPBAR1, ARTN, UGT2A3, DNMT1, CUX1, PI3, IFNA1, APOB, JAK1, CEBPA, PGK1, CD19, HPSE, TNFSF11, NOS2, TJP1, MAPK1, SLC47A1, PVR, PDCD1, GPNMB, GABBR1, ZBTB10, HAT1, DHCR24, CYP19A1, FOXO3, MATK, TAC1, FDX1, AHSG, SGCB, BEX2, RGS14, NAALADL1, ITGB3, GALNS, KRAS, BCL2L1, AKR1A1, MBD2, HP, CYP1A2, IKBKB, GCG, GPX1, LTB, ACSS3, RGS18, PER1, PLEC, ACADM, MAOB, GNLY, FDFT1, COL8A1, TNK1, LIPE, TGFBR2, SNCA, CBR3, TYRP1, ACACB, LCN2, CNDP2, HBB, GJB1, ANKRD27, SLC4A3, APOE, POLR1H, SMAD7, GTF2H1, OR2A42, AKR1C1, PDIA3, TFPT, NCOA4, SDC3, UGT1A3, ERH, UGT1A8, PDPK1, CYP27A1, MDM2, NQO1, LTK, SMOX, PJA2, ABCG5, TAAR1, TPI1, CYP3A5, PLIN2, ATG7, TNFRSF6B, SOAT2, COMT, CTSD, ATP11A, LGMN, FGF12, ARSI, LACC1, ENDOG, ALPL, OBP2A, CPT1A, CD274, SULT1C2, SYT1, FOS, TRADD, HK1, FNTA, SLC5A4, MARVELD1, RIPK2, VWF, CASP8, WDR48, LATS2, SMS, GLS, CLDN1, CYP1B1, SLC27A1, PPIF, CLDN5, CANX, MYLK, SLC2A4RG, ACADS, PANX1, TYR, PDX1, FOXO1, PDE3B, TGM4, AGPAT1, CYP2E1, BCHE, DGAT1, ALDH1A2, LRBA, PLXNB2, STAT1, DNAH6, SERPINA1, GPI, SLC22A8, MAPT, GAD2, AK1, PIAS3, CYSLTR2, ENO1, KIAA0319, CXCL16, ATP5ME, ATG12, NFKBIA, CREB3L3, COL1A1, ATP2B1, PCCA, CCNB1, POU2F2, ZFP36, ADGRE2, GRM3, LIMS1, HACL2, CALR, CYP11A1, SASS6, NES, ALB, CYBB, IL2, SLC37A4, HACL1, CAV2, RPS6KB1, ISG20, HMGCR, PTPN1, PTGS2, CYP7A1, ECE1, JUN, PLEK2, CD34, PRL, CXCL1, KIAA0586, AJUBA, TMBIM6, NPR1, TXN, COX7B2, CD2, ACP3, KRT19, LSS, ENPEP, LIPC, CNTF, NPPA, RS1, ERV3-1, VIM, MAP2K1, TGM1, GANC, DHDH, HEXD, UPF1, GATB, CES1, PLPP3, NT5E, DDC, ODC1, NGFR, NOX4, ATP2C2, MMP1, GSR, CLTC, XDH, SFTPB, ALDOA, NNT, ARG2, PTH1R, TLR4, ACSS2, PCSK2, AKR7A2, UGCG, MUC1, NGF, PGGT1B, ELOVL3, BBOX1, FOXM1, CDC123, MYH4, LMNA, ALOX5, CAT, MTAP, APOA1, DAB2IP, GPX4, EPCAM, IL10, ACHE, PKIG, DHRS4, PLD5, RXRA, YME1L1, PDF, MECR, MATN3, SIRT1, LCT, TEX19, FPR1, KEAP1, UBB, LCAT, CS, ANPEP, PPAT, VEGFA, BMP7, NMT2, GCK, DNAH5, CGAS, VEGFC, LYZ, PRSS27, CSNK2A1, CAV1, ACTC1, RAC2, AKR1B1, CSF2, PRDX6, IAPP, SULT1A3, CACNA1E, CYP4F2, PTGIR, LPA, NFATC2, CYP2C9, ICAM1, LRMDA, PIKFYVE, MAP2K4, GUCA2B, MSR1, RPE65, SNRPF, AHR, NFKB1, PFDN5, HAVCR1, BCL2, CD22, CCK, SLC7A7, CYP3A4, SERPINF2, PTGS1, CYP51A1, DNM1, TH, TRPV6, ME2, PROCR, BCO1, PKLR, CCR5, GRB2, MMP2, PDK1, TERT, UBA52, MIF, BBC3, CDKN3, CDH2, RPS27A, PTGR1, PHKB, UGT1A6, IRF1, GLA, ATP6V1E1, PPARA, ZNF365, EPHB1, CDC20, ACVRL1, ATF6, CRP, SIRT3, TCF4, GRM6, KCNH2, SYTL4, DDX53, RNF145, UGT1A9, TRPM1, AFMID, SLCO1A2, PIR, ALDH1A3, GMDS, TGFA, FAU, CCL17, ZNF143, BMP2, CASP9, STK11, F11, ACTB, EIF2AK3, CD40LG, VIP, RBKS, INSIG1, KITLG, CCL22, TOR1A, EPX, DNASE1, ABCA1, PPARG, LIMS2, HIF1A, EIF5A2, ADRB3, CREBBP, BDNF, ME3, PDK4, ADRB2, AKT1, ALDH3B1, SSX2IP, FADS1, TGFB1, HSD17B6, HLA-DQB1, GPS1, ULK1, GUK1, DNMT3L, PPARGC1A, TOP2B, FOXD2, SOD1, MPO, ABCC5, ITGAV, BDH1, CHPT1, PTPRF, PTCH1, TEFM, SLC16A7, CASP1, CCNA2, SULT2B1, GPR55, MGLL, TRAF2, SMAD2, AHCTF1, ACO1, NOTCH1, LIG4, POU5F1, HBM, LRP2, JAK2, PSMA5, UAP1, SAR1B, FASN, GSN, AMH, NR2E3, GHRL, IL1B, AWAT1, STS, GORASP1, IGF1, SULT1B1, AMY2A, MAP3K10, NLRP6, MITF, MMP9, MOGAT1, DGAT2, FYRD1, CBR1, MB, KDM3A, VLDLR, RNPEPL1, AGTR1, HTR2A, MANEA, DES, PCNA, CTRC, GCLC, STAT3, XIAP, MAN2B2, CACNA1A, OR1A1, ADGRL3, ACSS1, SULT1E1, SRARP, XBP1, PMEL, GRM1, CALCR, IL5, FABP4, ITGAX, CST4, CATSPER3, HTR2C, RNASE3, TSLP, ACP5, CD5, CRNN, SOAT1, ATG5, CD68, GLI1, PSMA4, NR1H3, PNPLA2, NR1I3, REN, TLR2, SPPL2A, PRKCQ, IFNLR1, TNF, CASP6, SOD2, MT2A, NR1H4, RNF112, SERPINA6, NUDT3, RBP1, FOXC1, CYP17A1, METAP2, NOS3, SELL, TDP1, PRPS1, SST, KRT7, EHD1, GPRC5C, GPD2, MSMP, G3BP1, MYO10, C1orf116, AMY1B, VAV3, HPRT1, ELOVL6, NR4A3, GCKR, ERF, CA1, SULT1A1, DLD, TPSG1, TRPV4, SULT2A1, ACACA, AMBP, SOCS3, BECN1, CNR1, FADD, NCR3, FABP7, PCSK9, TRPM8, NCAM1, PAQR8, SQSTM1, CA2, INS, C4BPB, PTK2, ASXL1, ITLN1, CASP2, PRTN3, TET2, MOGS, GPX2, MYOG, SLN, AGPAT4, ABCG8, AOC2, TRAF6, IL17A, PRKX, NR0B1, PPP1R3B, SERPINB1, LPO, GPC3, CIMIP1, IRS1, UGT1A7, UCP1, NMNAT3, CALU, MLN, ELN, ADCY1, LRP8, FABP1, AP2B1, CCL2, POLR3C, HDAC1, TBXAS1, CCND1, TDO2, DEFA1B, ACAT1, FN1, ASPG, FOXB1, ADH1A, CPT1B, FCER1G, COQ10A, BIRC5, TIPARP, UNC50, MAP3K7, IDI1, GJA1, EXO1, ALOX12, SPEG, GPT, CA3, KIT, TXN2, PRF1, SLC1A2, ITGA2B, POLB, SRM, DUOX1, HSD17B10, ROM1, SERPINC1, ELANE, ITM2C, ERN1, ART1, CYP2C19, RHOA, SHC2, GPX8, NFATC1, EEF2, TG, IL4, UCP2, RELA, NMT1, TGM3, SQLE, AR, HADH, EGF, TAAR6, GP1BA, FOXL2, CYP1A1, CIPC, SORD, MYD88, ATRX, CCDC88A, FEN1, PTEN, GLUL, TRPV3, TNFSF12, SAG, HSD3B1, MINPP1, CXCR5, USP47, TNFRSF10B, CETP, CCL8, GGT7, PDIA4, PDCD6IP, CD69, DNTT, TRIM63, FDXR, LDLR, PLAU, PLBD2, CYP2A6, P2RY1, FABP3, NOX1, ACOXL, GAST, CCS, LEP, KRT76, ALOX15, CASP7, INSR, TAAR8, AOX1, NDUFB4, ALDH3A1, SP1, GLB1, TXNL1, EIF2S1, NTM, FTO, PIK3R1, ABHD2, AFP, EP300, YY1, GFAP, ZNF346, TIAM2, IL13, MYC, MAU2, PITRM1, MAP3K1, PRR7, OLR1, RB1, TMEM43, TNFRSF11B, ITGAM, KDR, MARK2, RAPGEF4, CEBPB, CDK13, GSK3B, IMPDH2, TREH, CAPZB, ANK1, WDR20, CYP2S1, EGFR, PMVK, DIABLO, IGF1R, CTSK, HRAS, CDKN2B, GRHPR, PROM1, PTS, MLF1, PGR, G6PD, FADS2, CDH1, RYR2, COX6A2, HMOX1, MMP7, NBPF10, MACC1, CCL26, RELN, RBBP7, MBP, GSTO1, CTNND2, CD244, GLP1R, PNLIP, ACSL1, GGPS1, PSEN2, CES4A, FDPS, SLCO1B1, CDKN1B, CALCA, ELOA, MAPK3, GYS2, PTK2B, ESR2, THPO, SP4, MTOR, OR1G1, NUCB2, NOX5, TFF3, NGLY1, TTBK1, PPA1, HECA, TSHB, GCLM, ATF4, HTR2B, SYP, SCD, SLCO1B3

Column: mmc2.xlsx-Table_S3-Supplementary_Table_3_Insulin_signaling_pathway_genes_in_KEGG_Pathway_database
Genes (39): AKT1, GRB2, FASN, G6PC1, PTPN1, PTPRF, KRAS, MTOR, PDE3B, PIK3R1, GCK, HRAS, IRS1, INS, FOXO1, PPP1R3B, PDPK1, IKBKB, HK1, SOCS3, GYS2, MAP2K1, PPARGC1A, SHC2, PHKB, INSR, MAPK8, PKLR, ACACA, LIPE, GSK3B, ACACB, PYGB, IRS2, MAPK3, RPS6KB1, PRKAA2, MAPK1, PIK3CA
